Source: Rummagene, which extracts columns of genes from supplementary tables. Genes are given as human symbols even where the study used another organism, and not in the table's order.

Genes (73): ACOT1 ADAM32 ADCY8 ANKS1B BCAS1 BTNL3 CDK12 CDKN2A CDKN2B CFHR4 CSMD1 DLG2 DMBT1 DMRTA1 ELAVL2 ERBB2 ESR1 FBXL20 FHIT FSTL5 GALNT15 GBP3 GRB7 GSDMB GSTM1 GSTT1 HLA-DRB5 HSF2BP IGL IKZF3 KANK1 KLRC2 LARGE1 LCE3B LCE3C LINGO2 LOC391322 MACROD2 MED1 MGAM MGAT4C MIEN1 MLIP MTAP NAALADL2 NCOA7 NEUROD2 NME7 ODF4 PGAP3 PNMT POU6F2 PPP1R1B PTPRN2 RHD RIMS1 RNF152 SCAPER SIRPB1 SLC25A18 SLC25A24 SLC25A37 SLC44A5 SMAD4 STARD3 TCAP UGT2B17 UGT2B28 WNK1 WWOX ZNF28 ZNF462 ZPBP2
Column: gb-2013-14-10-r110-S7.xlsx-AG1478-AG1478_LS-SVM_-_SNP6; gb-2013-14-10-r110-S7.xlsx-BIBW2992-BIBW2992_LS-SVM_-_SNP6; gb-2013-14-10-r110-S7.xlsx-Iressa-Gefitinib_LS-SVM_-_SNP6; gb-2013-14-10-r110-S7.xlsx-NU6102-NU6102_RF_-_SNP6
Caption: and methylation measurements were all available. This identified 22 compounds with a model AUC >0.**7**  Additional file 7: Table S11Compound response signatures for the 22 compounds featured in Figure 5 with model AUC >0.7 and at least one patient from the TCGA set of 306 tumor samples with expression, copy number and methylation data available with probability of response >0.65  Click here for file

Genes (1309): A4GALT AAMDC ABAT ABCA12 ABCA3 ABCC11 ABCC2 ABCC3 ABCC4 ABCC5 ABCD3 ABLIM3 ACER3 ACOT4 ACSL1 ACSL4 ACSS1 ACTA2 ACTG2 ACY3 ADAM19 ADAMTS1 ADAMTS15 ADAMTS2 ADD2 ADD3 ADGRA2 ADGRF1 ADGRG6 ADGRL2 ADIRF ADM AFF3 AGPS AGR2 AHNAK2 AKR1B1 AKR1C2 AKR1C3 AKT3 ALDH1A3 ALDH1L2 ALDH2 ALDH3B2 ALDH4A1 ALDOC ALG12 ALG8 ALOX15 AMIGO2 AMOT AMOTL1 ANKH ANKRD30A ANO1 ANPEP ANTXR1 ANXA1 ANXA3 ANXA6 ANXA9 APBA2 APLP1 APOBEC3B APOBEC3C APOD APOL6 APPBP2 AQP3 AR AREG ARFGEF3 ARHGAP18 ARHGAP23 ARHGAP26 ARHGAP29 ARHGDIB ARHGEF28 ARL4C ARNT2 ARRB1 ARRDC4 ARSJ ASH2L ASRGL1 ASS1 ATG5 ATOSA ATP10D ATP1A3 ATP2A3 ATP2C2 ATP6V0A4 ATP6V1B1 ATP7B ATP8B1 ATP8B2 ATP9A AVPI1 AXL AZGP1 B3GALNT1 B3GNT3 B3GNT5 B3GNT7 B4GALNT1 B4GALNT3 BAG2 BAMBI BARX2 BASP1 BCAM BCAS1 BCAS2 BCAT1 BDKRB1 BDKRB2 BET1 BEX4 BGN BICC1 BMAL2 BMERB1 BMP1 BMP4 BMP7 BNC1 BPIFB1 BRD9 BRF2 BRIP1 BST2 BTG2 C14orf132 C1QTNF12 C1orf115 C1orf116 C3 C9orf152 CA12 CA2 CA5B CACNA1D CACNA1H CACNG4 CADPS2 CALB2 CALCOCO2 CALD1 CALML5 CAPG CAPN13 CAPS CASC3 CASKIN2 CASP4 CAV1 CAV2 CAVIN1 CAVIN3 CBS CCDC125 CCL28 CCN1 CCN2 CCND1 CCNE1 CD109 CD44 CD58 CD68 CD70 CD82 CDA CDC42EP3 CDC6 CDCP1 CDH1 CDH13 CDH2 CDH3 CDK12 CDK14 CDK5RAP3 CDK6 CDKN1A CDKN2A CDYL2 CEACAM6 CEP15 CES2 CFL2 CGAS CHAC1 CHDH CHML CHMP4C CHN1 CHRNB1 CHST11 CIART CIBAR1 CIDEB CKB CLCA2 CLDN1 CLDN3 CLDN4 CLDN7 CLIC3 CLIP4 CLMP CLSTN2 CLU CMBL CMTM7 CNIH2 CNKSR3 CNN3 CNTNAP3 COBL COL12A1 COL1A1 COL4A1 COL4A2 COL5A1 COL5A3 COL6A1 COL6A2 COPS8 COPZ2 CORO2A COTL1 COX6C CPA4 CPAMD8 CPD CPE CPT1A CRABP1 CRABP2 CRAT CREB3L1 CREB3L4 CRIM1 CRIP1 CRIP2 CRISP3 CRISPLD2 CSF1 CSF3 CST3 CTNNAL1 CTNND2 CTSB CTSC CTSH CTSL CTSV CUL4B CWC25 CX3CL1 CXADR CXCL1 CYB5R2 CYBA CYBRD1 CYFIP2 CYP1B1 CYP2J2 CYP4F11 DAB2 DAPK1 DCAF10 DCBLD1 DCBLD2 DCPH1 DDAH1 DDHD2 DDIAS DDIT4 DEGS2 DENND1B DENND2D DEPTOR DGAT2 DGKA DHRS2 DHRS3 DKK1 DKK3 DLG5 DLX3 DNAJA4 DNAJB4 DNAJC15 DNER DNM1 DNMBP DOP1B DPYD DPYSL2 DSC2 DSC3 DSE DSG2 DSG3 DSP DST DTX4 DUSP1 DUSP10 DUSP4 DUSP6 DUSP7 DZIP1 ECHDC1 ECM1 EDARADD EDIL3 EDN1 EEF1A2 EEIG2 EFEMP1 EFHD1 EFNB2 EFR3B EFS EGFR EGLN3 EGR1 EHD2 EHF EIF4E3 EIF5A2 ELAPOR1 ELAPOR2 ELF3 ELF5 ELK3 ELL2 ELN ELOVL2 ELP2 EMB EML1 EMP1 EMP3 EMSY ENC1 ENO2 ENPP1 EPAS1 EPB41L2 EPB41L4A EPCAM EPHA2 EPHA4 EPHB6 EPHX1 EPHX2 EPN3 ERBB2 ERBB3 EREG ERMP1 ERRFI1 ESR1 ETNK2 ETS1 ETS2 ETV5 EVA1C EXT1 F2R F2RL1 F3 FABP5 FADS1 FADS2 FAM114A1 FAM120C FAM171A1 FAM171B FAM234B FAS FBLN1 FBN1 FBP1 FBXL20 FBXL7 FBXO32 FCGRT FERMT1 FERMT2 FGFBP1 FGFR1 FGFR2 FGFR3 FGFR4 FJX1 FKBP10 FKBP5 FLVCR2 FMNL2 FMOD FN1 FNBP1L FOS FOSL1 FOXA1 FOXP4 FRMD6 FRRS1 FRS2 FSCN1 FSTL1 FSTL3 FUT3 FXYD5 FYN FZD4 FZD7 GAB2 GABRA3 GABRE GADD45A GAL GALNT10 GALNT14 GALNT6 GALNT7 GAREM1 GAS6 GATA3 GBA2 GBE1 GCLM GDF15 GDPD3 GFRA1 GGT1 GGT5 GGT6 GHR GJC1 GK5 GLIPR1 GLIPR2 GLS GLYATL2 GM2A GNA15 GNE GNG12 GOLM1 GPAT3 GPC4 GPC6 GPD1L GPNMB GPR137B GPR160 GPR176 GPRC5A GPRC5B GPRC5C GPT2 GPX1 GPX2 GPX3 GRAMD2A GRB10 GRB7 GREB1 GRHL1 GSDME GSTM1 GSTM3 GSTM4 GSTP1 GSTT1 GTF2H2 GUCY1A1 GUCY1A2 GUCY1B1 GXYLT2 GYG2 H1-1 H2BC3 H3C10 H3C11 H3C12 H3C3 H4C13 H4C6 HACE1 HBEGF HCAR1 HDAC2 HEATR6 HEG1 HENMT1 HERC6 HERPUD1 HGD HID1 HILPDA HINT2 HIPK1 HLA-A HLA-B HLA-C HLA-DMA HMGCS2 HMOX1 HOXB2 HOXB3 HOXC10 HOXC12 HS6ST2 HSD17B1 HSPA2 HSPA4L HTRA1 HYCC1 ICA1 ICAM1 ID1 ID3 ID4 IDH2 IFI16 IFI27 IFI35 IFI6 IFITM1 IFITM2 IFITM3 IGF1R IGF2BP2 IGF2BP3 IGFBP2 IGFBP3 IGFBP4 IGFBP5 IGFBP6 IGFBP7 IKZF5 IL17RB IL1R1 IL1RAP IL27RA IL6ST IMPA1 INAVA INHBA INPP4B INPP5J INTS2 INTS4 IRAK2 IRF1 IRF6 IRF9 IRX2 ISOC1 ISYNA1 ITGA2 ITGA3 ITGA5 ITGA6 ITGB4 ITGB6 ITGB8 ITPR1 ITPRID2 ITPRIP JAG1 KAT6A KAT6B KCNAB2 KCNK5 KCNMA1 KCNS3 KDM5C KHDRBS3 KIAA0040 KIF13B KIF16B KIF1A KIRREL1 KITLG KLF4 KLF5 KLF6 KLHL2 KLK5 KLK6 KLK8 KLRG2 KREMEN1 KRT10 KRT13 KRT14 KRT15 KRT16 KRT17 KRT19 KRT23 KRT4 KRT5 KRT6B KRT7 KRT80 KRT81 KRT86 KYNU L1CAM LACTB2 LAMA3 LAMB1 LAMB3 LAMC2 LANCL2 LARGE1 LARP6 LASP1 LCN2 LCP1 LDHB LGALS1 LGALS3BP LGALS9 LHFPL6 LIF LIFR LIMCH1 LIPG LIPH LIX1L LLGL2 LMO7 LMX1B LOX LOXL1 LOXL2 LPAR3 LPCAT2 LRIG1 LRP1 LRP5 LRRC3 LSM1 LTBP1 LTBP2 LTO1 LUC7L3 LURAP1L LY6K LYN MAB21L4 MACROH2A2 MAFB MAGED2 MALL MALT1 MAML2 MAMLD1 MAN1A1 MAP1B MAP4K4 MAP7D3 MAPK13 MAPT MARVELD1 MATN2 MB MCAM ME1 MECOM MED1 MED24 MEGF9 MELTF MEST MET MEX3A MFAP2 MFGE8 MFSD2A MGAT4A MGLL MGP MIA3 MICAL2 MID1 MIEN1 MIPEP MISP MLKL MLLT11 MLLT6 MLPH MME MMP14 MMP15 MMP2 MOCOS MPP1 MPP2 MPP7 MPZL2 MRC2 MSL1 MSLN MSN MSX2 MT1E MT1X MTARC1 MTARC2 MTSS1 MUC1 MUC15 MUC5B MUCL1 MX1 MXRA5 MXRA8 MYB MYBL1 MYEOV MYL9 MYLIP MYO1B MYO5C MYORG NABP1 NAT9 NAV1 NAV2 NBL1 NBN NCAM2 NCOA1 NCOA3 NDRG1 NDRG2 NDUFAF6 NDUFC2 NECTIN4 NEDD9 NEO1 NFE2L1 NFE2L3 NFIA NFIX NHERF1 NIBAN1 NIPAL2 NKAIN1 NLRP2 NNMT NNT NOG NOTCH1 NOTCH3 NPNT NPR3 NR4A1 NRARP NRAS NREP NRG1 NRN1 NRP1 NRSN2 NSD3 NT5C2 NT5E NTN4 NUCB2 NUPR1 OAS1 OAS2 OAS3 OASL ODC1 OGFRL1 OLFM1 OLFM2 OPTN ORMDL3 OSBP2 OSBPL6 OSMR OXCT1 P2RX5 P2RY6 P3H1 P3H2 PAAF1 PADI2 PAK1 PAM PAPSS2 PARD6B PARP14 PARP9 PBX1 PCDHB2 PCDHGB1 PCDHGB5 PCGF2 PCOLCE PCP4 PCSK6 PDCD4 PDGFC PDK2 PDLIM1 PDLIM4 PDP1 PDZK1IP1 PEG10 PEG3 PELI1 PER3 PERP PFKFB3 PGAP3 PGCKA1 PGF PGM1 PGM2L1 PHF8 PHGDH PHLDA1 PHLDB2 PHLPP1 PI3 PIGS PIP PIP4K2B PITPNC1 PKP1 PKP2 PLA2G10 PLAAT3 PLAAT4 PLAC8 PLAT PLAU PLAUR PLCB1 PLCB4 PLCE1 PLCH1 PLEK2 PLEKHA2 PLEKHB1 PLEKHF1 PLEKHS1 PLIN2 PLK2 PLOD2 PLPBP PLPP5 PLS3 PLSCR1 PLTP PLXDC2 PLXNA2 PLXND1 PM20D2 PMEPA1 PMP22 PNPLA3 PNPO PODXL POGLUT3 POP4 POPDC3 PPARG PPFIBP2 PPL PPM1D PPP1R1B PPP1R3C PPP2R2C PRAME PREP PREX1 PRICKLE1 PRKAA2 PRKAR2B PRKCA PRLR PRMT6 PRNP PRODH PRR15 PRR15L PRSS12 PRSS23 PRSS8 PSAT1 PSCA PSIP1 PSMB9 PSMD3 PSMD6 PSPH PSTPIP2 PTAFR PTBP2 PTEN PTGES PTGR1 PTPRG PTPRM PTPRU PXDC1 PXDN PXMP4 PYCARD PYGL QPRT QRSL1 RAB11FIP1 RAB25 RAB27B RAB31 RAB34 RAB38 RAC2 RAD51C RANBP6 RAP1GAP RAPGEF5 RAPGEFL1 RARA RARRES1 RASA3 RASD1 RASD2 RBL2 RBMS3 RBP1 RCAN1 RCN3 RDH10 RECQL5 REEP1 REEP6 REPS2 RERG RET RGP1 RHOB RHOBTB3 RHOD RHOV RHPN2 RIPK4 RNASE4 RND1 RND3 RNF144B RNF145 RNF152 RNF19A RNF38 RNF43 ROBO1 ROR1 ROR2 RORC RPS6KA2 RPS6KA5 RPS6KB1 RSF1 RTN4IP1 S100A14 S100A2 S100A3 S100A4 S100A8 S100A9 S100P S1PR3 SACK1A SACK1B SACS SAMD9 SAT1 SATB2 SCCPDH SCGB2A2 SCNN1A SCUBE2 SDC1 SDC2 SDCBP2 SDF2 SDHAF3 SDR42E1 SEC14L2 SECTM1 SELENBP1 SELENOP SEMA3C SEMA4C SEMA7A SEPTIN3 SEPTIN5 SERPINA1 SERPINA3 SERPINB1 SERPINB5 SERPINB8 SERPINE1 SERPINE2 SERPINH1 SESN3 SESTD1 SFMBT2 SFN SFRP1 SGCB SGK1 SGK3 SGPP2 SH3BGRL SH3KBP1 SH3RF2 SHISA2 SHOC2 SIDT1 SIM2 SIPA1L2 SIX1 SIX2 SLC12A2 SLC16A1 SLC16A14 SLC16A3 SLC16A5 SLC16A6 SLC16A7 SLC19A2 SLC1A3 SLC1A4 SLC24A3 SLC26A2 SLC27A2 SLC2A10 SLC35A3 SLC38A3 SLC39A11 SLC39A14 SLC39A6 SLC39A8 SLC40A1 SLC41A2 SLC43A3 SLC44A4 SLC45A3 SLC4A11 SLC4A8 SLC52A3 SLC6A14 SLC6A15 SLC7A11 SLC7A2 SLC7A8 SLC9A2 SLC9B2 SLFN11 SLFN5 SLPI SMARCA1 SMC1A SMIM14 SMURF2 SNAI2 SNCG SNF8 SNTB1 SNX16 SOCS2 SORD SORL1 SORT1 SOWAHA SP6 SPARC SPART SPATA20 SPDEF SPHK1 SPNS2 SPOCK1 SPRY1 SPRY2 SPRY4 SPTLC3 SPTSSB SQOR SRARP SRD5A1 SRPX SRPX2 SSBP2 ST14 ST3GAL1 ST3GAL2 ST6GAL1 ST6GALNAC2 ST6GALNAC5 ST8SIA6 STAC STARD10 STARD3 STARD4 STARD5 STAT1 STC1 STC2 STEAP4 STK17A STMN3 STOM STRA6 STS SULF2 SULT2B1 SUSD2 SUSD4 SYCP2 SYDE1 SYDE2 SYK SYNC SYT12 SYT7 SYT8 SYTL2 TACSTD2 TAGLN TBC1D2 TBC1D9 TBX3 TC2N TCEA3 TDRD1 TDRKH TENT5A TENT5C TESK1 TESMIN TFAP2B TFAP2C TFCP2L1 TFF1 TFF3 TFPI2 TGFA TGFB1 TGFB1I1 TGFB2 TGFB3 TGFBI TGFBR2 TGFBR3 TGM2 TH THAP12 THBS1 THBS3 THRA TIMP1 TIMP2 TIMP3 TINAGL1 TINCR TJP3 TLCD4 TLE4 TM4SF1 TM7SF2 TMC4 TMC5 TMC7 TMEM164 TMEM40 TMEM45A TMEM45B TMEM62 TMEM63A TMEM63C TMEM64 TMEM86A TMEM8B TMEM94 TMEM98 TMPRSS2 TMPRSS3 TMT1A TMT1B TMTC1 TNC TNFAIP2 TNFRSF10D TNFSF10 TNFSF15 TNS4 TOB1 TOM1L1 TOX3 TP53 TP53I3 TP53INP1 TPCN2 TPD52 TPD52L1 TPM2 TRAM2 TRIB1 TRIB2 TRIM2 TRIM29 TRIM37 TRIM6 TRIP13 TRPS1 TRPV6 TSEN54 TSKU TSPAN1 TSPAN12 TSPAN13 TSPAN15 TSPYL5 TTC19 TTC39A TTC39B TTYH2 TUBA1A TUBA4A TUBB6 TXNIP UBASH3B UCHL1 UCP2 UGDH UGT1A6 UGT8 ULBP1 UNC13B UNC13D UNC5B UPK3B UPP1 UQCRFS1 URI1 USP18 USP32 VEGFC VGLL1 VIM VSTM2L VTCN1 WFDC2 WIPF2 WLS WNT5A WWP1 WWTR1 XBP1 XPO7 XRRA1 XYLT1 YIPF1 ZBTB38 ZC2HC1A ZDBF2 ZNF229 ZNF347 ZNF486 ZNF506 ZNF512 ZNF552 ZNF570 ZNF584 ZNF625 ZNF649 ZNF652 ZNF689 ZNF703 ZNF704 ZNF738 ZNF750 ZNF772 ZNF813 ZNF91 ZNF93 ZNHIT6
Column: gb-2013-14-10-r110-S7.xlsx-AKT1-2_inhibitor-AKT1-2_inhibitor_RF_-_Exon_array; gb-2013-14-10-r110-S7.xlsx-GSK2119563A-GSK2119563A_PI3K_alpha_RF_-_Exon_array; gb-2013-14-10-r110-S7.xlsx-GSK2126458A-GSK2126458A_RF_-_Exon_array; gb-2013-14-10-r110-S7.xlsx-Lapatinib-Lapatinib_LS-SVM_-_Exon_array

Genes (732): A2ML1 AAMDC ABCA4 ACACB ACADSB ACSL5 ACTA2 ACTL8 ADAM12 ADAM19 ADAMTS1 ADAMTS9 ADCY5 ADD2 ADGRA2 ADGRF4 ADORA1 ADRA1B ADRB2 AFF3 AGR3 AHNAK2 AKAP12 AKR1B1 AKR1B10 AKR1C1 AKR1C2 AKR1C3 AKR7A3 ALDH1A3 ALDH3A1 ALOX15B ALPP AMBP AMZ1 ANGPTL4 ANKRD1 ANPEP AP3B2 APCDD1 APCDD1L APOBEC3C APOD APOE APOL1 AQP1 AQP3 AR ARHGAP4 ARHGAP40 ARHGEF6 ARL14 ARL4C ASCL2 ATOH8 ATP10A ATP1A3 B2M B3GNT7 B4GALNT2 BAIAP2L2 BARX1 BARX2 BCAS1 BCAS3 BEGAIN BGN BMP2 BMP7 BNC1 BNIPL BOC BPIFB1 BPIFB2 BRINP3 C10orf88 C11orf86 C19orf12 C1QL1 C1QTNF1 C1S C3 C5AR2 CA2 CACNA2D1 CALB1 CALB2 CALML5 CAMK2B CAMP CAPG CAPN9 CARD16 CARD9 CASKIN2 CASP1 CASP14 CBFA2T3 CBY3 CCBE1 CCDC170 CCDC80 CCL2 CCL20 CCL28 CCL5 CCN2 CCND1 CD14 CD70 CD74 CDA CDH11 CDH13 CDH2 CDKN1C CDSN CEACAM5 CEACAM6 CEMIP CFAP251 CFB CFH CHAD CHI3L1 CHI3L2 CHRNB1 CHST1 CHST2 CHST6 CIMAP1B CLCA2 CLGN CLIP3 CLPS CLPSL1 CLSTN2 CNTN1 COCH COL13A1 COL17A1 COL1A1 COL27A1 COL4A6 COL5A1 COL5A2 COL6A1 COL6A2 COL7A1 COL9A3 COLEC12 CORO6 COXFA4L3 CPS1 CPT1C CPVL CRABP1 CRIP1 CRISP3 CRLF1 CRMP1 CRYAB CSAG1 CSAG2 CSF1 CST6 CSTA CT83 CTHRC1 CTSB CTSV CX3CL1 CXCL1 CXCL12 CXCL17 CXCL2 CXCL3 CXCL8 CXCR4 CYP4F3 CYP4X1 DAB2 DDX60 DEFB1 DEPP1 DEPTOR DHDH DHRS2 DIO2 DKK3 DLC1 DLK2 DNAJB4 DNER DOCK10 DOCK11 DPYSL3 DPYSL4 DPYSL5 DQX1 DSC3 DSEL DSG3 DUOX1 DUSP6 ECM1 EEIG2 EFEMP2 EGF ELF5 ELOVL2 ELP2 EMP3 EN1 ENHO ENPP5 ENTPD3 ENTREP1 EPGN EREG ERFE ERP27 ESAM EVI2A FABP6 FAIM2 FAM178B FAM24B FAM25A FAP FAT2 FBLN2 FBLN5 FBN1 FBN2 FEZ1 FGF2 FGFBP1 FGFR1 FGFR2 FGFR4 FHL1 FKBP1B FLNC FLRT2 FLRT3 FMOD FN1 FNDC4 FOXC1 FOXC2 FOXJ1 FOXQ1 FSCN2 FST FSTL1 FXYD6 FYB1 FZD9 G0S2 GABRB3 GALNT16 GAS1 GAS7 GATA4 GATA5 GDA GDPD3 GEM GFI1 GJA1 GJA5 GJB2 GJC3 GJD3 GLDC GLIPR1 GLIPR2 GLIS3 GLYATL2 GNA15 GNAL GNAO1 GNG11 GPER1 GPRC5C GPRC5D GPRIN2 GPX2 GPX7 GRAMD1B GRB7 GRIK3 GRIN2D GRM4 GSDMB GSPT2 GUCY1A1 H4C13 HACD4 HAPLN3 HAS2 HERC5 HES2 HES7 HEY2 HHIPL2 HLA-F HMGCS2 HMOX1 HMX1 HOXA7 HOXA9 HOXB13 HOXB2 HOXB4 HOXB5 HOXB9 HSD17B1 HSD17B11 HSD17B14 HSD17B2 HSPB8 HYAL1 ICAM1 IFI16 IFI27 IFI44 IFI44L IFI6 IFIH1 IFIT1 IFIT2 IFIT3 IFITM1 IGFBP3 IGFBP7 IGFL1 IKZF5 IL11 IL1A IL1B IL1R1 IL1R2 IL1RN IL20RB IL32 IL7R INHA INHBA IQGAP2 IRAK2 IRX1 ISG15 ITGA10 ITGA5 ITGB7 ITGB8 ITGBL1 ITPR1 JPH2 KCNB1 KCNF1 KCNH2 KCNJ12 KCNK15 KCNK2 KCTD14 KHDRBS3 KIAA1549L KIF1A KLF2 KLHDC7B KLK10 KLK14 KLK5 KLK6 KLK7 KLK8 KRT10 KRT13 KRT14 KRT15 KRT16 KRT17 KRT23 KRT4 KRT5 KRT6A KRT6B KRT6C KRT75 KRT83 KRT86 KRT9 KYNU L1CAM LAMC2 LAMP3 LAPTM5 LARP6 LCN2 LCP1 LGALS9 LIN7A LONRF2 LOX LOXL2 LOXL3 LPXN LRRC8C LRRN1 LY6D MAGEA12 MAGEC2 MAOA MAOB MAP1B MAP1LC3A MAP6D1 MARCHF3 MATK MDGA1 MELTF MEST MEX3B MGP MIA MILR1 MME MMP14 MMP2 MMP28 MMP7 MMP9 MSLN MT1A MT1E MT1G MUC5B MUCL1 MX1 MXRA5 MXRA8 MYEOV MYRFL NCALD NCAM2 NCCRP1 NDUFAF6 NECTIN3 NEURL1 NFASC NGF NGFR NKAIN1 NKX2-5 NKX3-1 NMNAT2 NMNAT3 NNMT NOG NPNT NPW NR2F1 NRARP NRCAM NRG1 NRIP3 NRP2 NTF4 NTSR1 NXPH3 OAS1 OAS2 OASL OLFM1 OLFML2B OLFML3 OPRL1 ORMDL3 OSR1 OXTR P2RX2 P3H2 PADI1 PADI3 PAK1 PALMD PAPSS2 PCBP3 PCDHB13 PCDHB8 PCOLCE PCP4 PCSK9 PDE10A PDE4B PDGFRL PDZK1IP1 PGAP3 PGBD5 PGF PGM5 PGR PI3 PID1 PIP PIP5KL1 PKP1 PLA2G4A PLAC8 PLAT PLAU PLEKHF1 PLEKHG4B PLIN4 PLPP4 PLTP PMAIP1 PNMT POF1B POPDC3 PPP1R1B PPP1R3C PRDM8 PREX1 PRODH PROM1 PROS1 PRR16 PRSS12 PRSS3 PSMD3 PSORS1C2 PSTK PTGIS PTGS1 PTGS2 PTHLH PTPRH PTPRN2 QRFPR RAB11FIP1 RAB39B RAB42 RAET1E RAET1G RAET1L RAPGEFL1 RARA RARRES1 RASD1 RASD2 RASGEF1B RASSF10 RBM24 RBP1 RBP7 RCN3 RECQL5 RET RFLNA RFLNB RGCC RGMA RGS16 RHCG RIBC1 RIGI ROR2 RSF1 S100A1 S100A2 S100A7 S1PR1 SAA1 SAA2 SACK1E SACS SALL4 SAMD9L SATB1 SBSN SCARF2 SCEL SCGB1D2 SCGB2A2 SCIN SCNN1G SCUBE2 SCUBE3 SEMA3A SEPTIN3 SERHL2 SERPINA3 SERPINA5 SERPINB2 SERPINB3 SERPINB5 SERPINB7 SERPINE1 SERPINE2 SESN3 SH2D2A SH2D5 SHISA2 SIX2 SLC13A3 SLC15A3 SLC16A4 SLC25A18 SLC2A12 SLC2A3 SLC2A9 SLC35G2 SLC37A2 SLC39A14 SLC39A6 SLC40A1 SLC44A4 SLC49A3 SLC5A1 SLC7A2 SLFN11 SLIT3 SLITRK5 SLITRK6 SLURP1 SMOC2 SNCG SNPH SNTB1 SNX16 SOD2 SOD3 SOWAHA SOX11 SOX15 SOX2 SOX7 SPARC SPOCK1 SPON2 SPRR1A SPRR1B SPRR3 SRARP SRGN SRPX ST6GALNAC5 ST8SIA6 STAC2 STEAP4 STRA6 SUGCT SUSD2 SUSD5 SYNGR4 SYP SYT1 SYT5 SYT8 SYTL2 TAGLN TBX18 TBX2 TBX20 TCF7 TCN1 TDRD1 TENM2 TEX9 TFF1 TFF3 TFPI TGFB1I1 TGFBI TGM1 TGM2 TH THBD THEMIS2 THRSP TIMP3 TLR2 TM4SF1 TM4SF18 TM4SF19 TMEM156 TMEM91 TMPRSS4 TNFAIP3 TNFRSF10D TNFSF10 TNNC1 TNNI2 TNNI3 TP53I3 TP63 TPPP3 TRIM2 TRIP13 TSEN54 TTYH1 TUBB2B TWIST1 UCHL1 UCN2 UNC5B UPK1A UPK2 UPK3B UQCRFS1 VAMP5 VAX2 VCAN VILL VIM VWA7 WFDC2 WNK4 WNT11 WNT5A WNT5B WNT6 WNT7A XAF1 XYLT1 ZBTB7C ZIM2 ZSCAN31
Column: gb-2013-14-10-r110-S7.xlsx-Bortezomib-Bortezomib_RF_-_RNAseq; gb-2013-14-10-r110-S7.xlsx-Cisplatin-Cisplatin_RF_-_RNAseq; gb-2013-14-10-r110-S7.xlsx-Fascaplysin-Fascaplysin_LS-SVM_-_RNAseq; gb-2013-14-10-r110-S7.xlsx-GSK615B_PI3Ki-GSK1059615B_PI3Ki_LS-SVM_-_RNAseq; gb-2013-14-10-r110-S7.xlsx-Nutlin_3a-Nutlin_3a_LS-SVM_-_RNAseq

Genes (1366): A4GALT AAMDC ABAT ABCA12 ABCA3 ABCC11 ABCC2 ABCC3 ABCC4 ABCC5 ABCD3 ABLIM3 ACER3 ACOT1 ACOT4 ACSL1 ACSL4 ACSS1 ACTA2 ACTG2 ACY3 ADAM19 ADAM32 ADAMTS1 ADAMTS15 ADAMTS2 ADCY8 ADD2 ADD3 ADGRA2 ADGRF1 ADGRG6 ADGRL2 ADIRF ADM AFF3 AGPS AGR2 AHNAK2 AKR1B1 AKR1C2 AKR1C3 AKT3 ALDH1A3 ALDH1L2 ALDH2 ALDH3B2 ALDH4A1 ALDOC ALG12 ALG8 ALOX15 AMIGO2 AMOT AMOTL1 ANKH ANKRD30A ANKS1B ANO1 ANPEP ANTXR1 ANXA1 ANXA3 ANXA6 ANXA9 APBA2 APLP1 APOBEC3B APOBEC3C APOD APOL6 APPBP2 AQP3 AR AREG ARFGEF3 ARHGAP18 ARHGAP23 ARHGAP26 ARHGAP29 ARHGDIB ARHGEF28 ARL4C ARNT2 ARRB1 ARRDC4 ARSJ ASH2L ASRGL1 ASS1 ATG5 ATOSA ATP10D ATP1A3 ATP2A3 ATP2C2 ATP6V0A4 ATP6V1B1 ATP7B ATP8B1 ATP8B2 ATP9A AVPI1 AXL AZGP1 B3GALNT1 B3GNT3 B3GNT5 B3GNT7 B4GALNT1 B4GALNT3 BAG2 BAMBI BARX2 BASP1 BCAM BCAS1 BCAS2 BCAT1 BDKRB1 BDKRB2 BET1 BEX4 BGN BICC1 BMAL2 BMERB1 BMP1 BMP4 BMP7 BNC1 BPIFB1 BRD9 BRF2 BRIP1 BST2 BTG2 BTNL3 C14orf132 C1QTNF12 C1orf115 C1orf116 C3 C9orf152 CA12 CA2 CA5B CACNA1D CACNA1H CACNG4 CADPS2 CALB2 CALCOCO2 CALD1 CALML5 CAPG CAPN13 CAPS CASC3 CASKIN2 CASP4 CAV1 CAV2 CAVIN1 CAVIN3 CBS CCDC125 CCL28 CCN1 CCN2 CCND1 CCNE1 CD109 CD44 CD58 CD68 CD70 CD82 CDA CDC42EP3 CDC6 CDCP1 CDH1 CDH13 CDH2 CDH3 CDK12 CDK14 CDK5RAP3 CDK6 CDKN1A CDKN2A CDKN2B CDYL2 CEACAM6 CEP15 CES2 CFHR4 CFL2 CGAS CHAC1 CHDH CHML CHMP4C CHN1 CHRNB1 CHST11 CIART CIBAR1 CIDEB CKB CLCA2 CLDN1 CLDN3 CLDN4 CLDN7 CLIC3 CLIP4 CLMP CLSTN2 CLU CMBL CMTM7 CNIH2 CNKSR3 CNN3 CNTNAP3 COBL COL12A1 COL1A1 COL4A1 COL4A2 COL5A1 COL5A3 COL6A1 COL6A2 COPS8 COPZ2 CORO2A COTL1 COX6C CPA4 CPAMD8 CPD CPE CPT1A CRABP1 CRABP2 CRAT CREB3L1 CREB3L4 CRIM1 CRIP1 CRIP2 CRISP3 CRISPLD2 CSF1 CSF3 CSMD1 CST3 CTNNAL1 CTNND2 CTSB CTSC CTSH CTSL CTSV CUL4B CWC25 CX3CL1 CXADR CXCL1 CYB5R2 CYBA CYBRD1 CYFIP2 CYP1B1 CYP2J2 CYP4F11 DAB2 DAPK1 DCAF10 DCBLD1 DCBLD2 DCPH1 DDAH1 DDHD2 DDIAS DDIT4 DEGS2 DENND1B DENND2D DEPTOR DGAT2 DGKA DHRS2 DHRS3 DKK1 DKK3 DLG2 DLG5 DLX3 DMBT1 DMRTA1 DNAJA4 DNAJB4 DNAJC15 DNER DNM1 DNMBP DOP1B DPYD DPYSL2 DSC2 DSC3 DSE DSG2 DSG3 DSP DST DTX4 DUSP1 DUSP10 DUSP4 DUSP6 DUSP7 DZIP1 ECHDC1 ECM1 EDARADD EDIL3 EDN1 EEF1A2 EEIG2 EFEMP1 EFHD1 EFNB2 EFR3B EFS EGFR EGLN3 EGR1 EHD2 EHF EIF4E3 EIF5A2 ELAPOR1 ELAPOR2 ELAVL2 ELF3 ELF5 ELK3 ELL2 ELN ELOVL2 ELP2 EMB EML1 EMP1 EMP3 EMSY ENC1 ENO2 ENPP1 EPAS1 EPB41L2 EPB41L4A EPCAM EPHA2 EPHA4 EPHB6 EPHX1 EPHX2 EPN3 ERBB2 ERBB3 EREG ERMP1 ERRFI1 ESR1 ETNK2 ETS1 ETS2 ETV5 EVA1C EXT1 F2R F2RL1 F3 FABP5 FADS1 FADS2 FAM114A1 FAM120C FAM171A1 FAM171B FAM234B FAS FBLN1 FBN1 FBP1 FBXL20 FBXL7 FBXO32 FCGRT FERMT1 FERMT2 FGFBP1 FGFR1 FGFR2 FGFR3 FGFR4 FHIT FJX1 FKBP10 FKBP5 FLVCR2 FMNL2 FMOD FN1 FNBP1L FOS FOSL1 FOXA1 FOXP4 FRMD6 FRRS1 FRS2 FSCN1 FSTL1 FSTL3 FSTL5 FUT3 FXYD5 FYN FZD4 FZD7 GAB2 GABRA3 GABRE GADD45A GAL GALNT10 GALNT14 GALNT15 GALNT6 GALNT7 GAREM1 GAS6 GATA3 GBA2 GBE1 GBP3 GCLM GDF15 GDPD3 GFRA1 GGT1 GGT5 GGT6 GHR GJC1 GK5 GLIPR1 GLIPR2 GLS GLYATL2 GM2A GNA15 GNE GNG12 GOLM1 GPAT3 GPC4 GPC6 GPD1L GPNMB GPR137B GPR160 GPR176 GPRC5A GPRC5B GPRC5C GPT2 GPX1 GPX2 GPX3 GRAMD2A GRB10 GRB7 GREB1 GRHL1 GSDMB GSDME GSTM1 GSTM3 GSTM4 GSTP1 GSTT1 GTF2H2 GUCY1A1 GUCY1A2 GUCY1B1 GXYLT2 GYG2 H1-1 H2BC3 H3C10 H3C11 H3C12 H3C3 H4C13 H4C6 HACE1 HBEGF HCAR1 HDAC2 HEATR6 HEG1 HENMT1 HERC6 HERPUD1 HGD HID1 HILPDA HINT2 HIPK1 HLA-A HLA-B HLA-C HLA-DMA HLA-DRB5 HMGCS2 HMOX1 HOXB2 HOXB3 HOXC10 HOXC12 HS6ST2 HSD17B1 HSF2BP HSPA2 HSPA4L HTRA1 HYCC1 ICA1 ICAM1 ID1 ID3 ID4 IDH2 IFI16 IFI27 IFI35 IFI6 IFITM1 IFITM2 IFITM3 IGF1R IGF2BP2 IGF2BP3 IGFBP2 IGFBP3 IGFBP4 IGFBP5 IGFBP6 IGFBP7 IGL IKZF3 IKZF5 IL17RB IL1R1 IL1RAP IL27RA IL6ST IMPA1 INAVA INHBA INPP4B INPP5J INTS2 INTS4 IRAK2 IRF1 IRF6 IRF9 IRX2 ISOC1 ISYNA1 ITGA2 ITGA3 ITGA5 ITGA6 ITGB4 ITGB6 ITGB8 ITPR1 ITPRID2 ITPRIP JAG1 KANK1 KAT6A KAT6B KCNAB2 KCNK5 KCNMA1 KCNS3 KDM5C KHDRBS3 KIAA0040 KIF13B KIF16B KIF1A KIRREL1 KITLG KLF4 KLF5 KLF6 KLHL2 KLK5 KLK6 KLK8 KLRC2 KLRG2 KREMEN1 KRT10 KRT13 KRT14 KRT15 KRT16 KRT17 KRT19 KRT23 KRT4 KRT5 KRT6B KRT7 KRT80 KRT81 KRT86 KYNU L1CAM LACTB2 LAMA3 LAMB1 LAMB3 LAMC2 LANCL2 LARGE1 LARP6 LASP1 LCE3B LCE3C LCN2 LCP1 LDHB LGALS1 LGALS3BP LGALS9 LHFPL6 LIF LIFR LIMCH1 LINGO2 LIPG LIPH LIX1L LLGL2 LMO7 LMX1B LOC391322 LOX LOXL1 LOXL2 LPAR3 LPCAT2 LRIG1 LRP1 LRP5 LRRC3 LSM1 LTBP1 LTBP2 LTO1 LUC7L3 LURAP1L LY6K LYN MAB21L4 MACROD2 MACROH2A2 MAFB MAGED2 MALL MALT1 MAML2 MAMLD1 MAN1A1 MAP1B MAP4K4 MAP7D3 MAPK13 MAPT MARVELD1 MATN2 MB MCAM ME1 MECOM MED1 MED24 MEGF9 MELTF MEST MET MEX3A MFAP2 MFGE8 MFSD2A MGAM MGAT4A MGAT4C MGLL MGP MIA3 MICAL2 MID1 MIEN1 MIPEP MISP MLIP MLKL MLLT11 MLLT6 MLPH MME MMP14 MMP15 MMP2 MOCOS MPP1 MPP2 MPP7 MPZL2 MRC2 MSL1 MSLN MSN MSX2 MT1E MT1X MTAP MTARC1 MTARC2 MTSS1 MUC1 MUC15 MUC5B MUCL1 MX1 MXRA5 MXRA8 MYB MYBL1 MYEOV MYL9 MYLIP MYO1B MYO5C MYORG NAALADL2 NABP1 NAT9 NAV1 NAV2 NBL1 NBN NCAM2 NCOA1 NCOA3 NCOA7 NDRG1 NDRG2 NDUFAF6 NDUFC2 NECTIN4 NEDD9 NEO1 NEUROD2 NFE2L1 NFE2L3 NFIA NFIX NHERF1 NIBAN1 NIPAL2 NKAIN1 NLRP2 NME7 NNMT NNT NOG NOTCH1 NOTCH3 NPNT NPR3 NR4A1 NRARP NRAS NREP NRG1 NRN1 NRP1 NRSN2 NSD3 NT5C2 NT5E NTN4 NUCB2 NUPR1 OAS1 OAS2 OAS3 OASL ODC1 ODF4 OGFRL1 OLFM1 OLFM2 OPTN ORMDL3 OSBP2 OSBPL6 OSMR OXCT1 P2RX5 P2RY6 P3H1 P3H2 PAAF1 PADI2 PAK1 PAM PAPSS2 PARD6B PARP14 PARP9 PBX1 PCDHB2 PCDHGB1 PCDHGB5 PCGF2 PCOLCE PCP4 PCSK6 PDCD4 PDGFC PDK2 PDLIM1 PDLIM4 PDP1 PDZK1IP1 PEG10 PEG3 PELI1 PER3 PERP PFKFB3 PGAP3 PGCKA1 PGF PGM1 PGM2L1 PHF8 PHGDH PHLDA1 PHLDB2 PHLPP1 PI3 PIGS PIP PIP4K2B PITPNC1 PKP1 PKP2 PLA2G10 PLAAT3 PLAAT4 PLAC8 PLAT PLAU PLAUR PLCB1 PLCB4 PLCE1 PLCH1 PLEK2 PLEKHA2 PLEKHB1 PLEKHF1 PLEKHS1 PLIN2 PLK2 PLOD2 PLPBP PLPP5 PLS3 PLSCR1 PLTP PLXDC2 PLXNA2 PLXND1 PM20D2 PMEPA1 PMP22 PNMT PNPLA3 PNPO PODXL POGLUT3 POP4 POPDC3 POU6F2 PPARG PPFIBP2 PPL PPM1D PPP1R1B PPP1R3C PPP2R2C PRAME PREP PREX1 PRICKLE1 PRKAA2 PRKAR2B PRKCA PRLR PRMT6 PRNP PRODH PRR15 PRR15L PRSS12 PRSS23 PRSS8 PSAT1 PSCA PSIP1 PSMB9 PSMD3 PSMD6 PSPH PSTPIP2 PTAFR PTBP2 PTEN PTGES PTGR1 PTPRG PTPRM PTPRN2 PTPRU PXDC1 PXDN PXMP4 PYCARD PYGL QPRT QRSL1 RAB11FIP1 RAB25 RAB27B RAB31 RAB34 RAB38 RAC2 RAD51C RANBP6 RAP1GAP RAPGEF5 RAPGEFL1 RARA RARRES1 RASA3 RASD1 RASD2 RBL2 RBMS3 RBP1 RCAN1 RCN3 RDH10 RECQL5 REEP1 REEP6 REPS2 RERG RET RGP1 RHD RHOB RHOBTB3 RHOD RHOV RHPN2 RIMS1 RIPK4 RNASE4 RND1 RND3 RNF144B RNF145 RNF152 RNF19A RNF38 RNF43 ROBO1 ROR1 ROR2 RORC RPS6KA2 RPS6KA5 RPS6KB1 RSF1 RTN4IP1 S100A14 S100A2 S100A3 S100A4 S100A8 S100A9 S100P S1PR3 SACK1A SACK1B SACS SAMD9 SAT1 SATB2 SCAPER SCCPDH SCGB2A2 SCNN1A SCUBE2 SDC1 SDC2 SDCBP2 SDF2 SDHAF3 SDR42E1 SEC14L2 SECTM1 SELENBP1 SELENOP SEMA3C SEMA4C SEMA7A SEPTIN3 SEPTIN5 SERPINA1 SERPINA3 SERPINB1 SERPINB5 SERPINB8 SERPINE1 SERPINE2 SERPINH1 SESN3 SESTD1 SFMBT2 SFN SFRP1 SGCB SGK1 SGK3 SGPP2 SH3BGRL SH3KBP1 SH3RF2 SHISA2 SHOC2 SIDT1 SIM2 SIPA1L2 SIRPB1 SIX1 SIX2 SLC12A2 SLC16A1 SLC16A14 SLC16A3 SLC16A5 SLC16A6 SLC16A7 SLC19A2 SLC1A3 SLC1A4 SLC24A3 SLC25A18 SLC25A24 SLC25A37 SLC26A2 SLC27A2 SLC2A10 SLC35A3 SLC38A3 SLC39A11 SLC39A14 SLC39A6 SLC39A8 SLC40A1 SLC41A2 SLC43A3 SLC44A4 SLC44A5 SLC45A3 SLC4A11 SLC4A8 SLC52A3 SLC6A14 SLC6A15 SLC7A11 SLC7A2 SLC7A8 SLC9A2 SLC9B2 SLFN11 SLFN5 SLPI SMAD4 SMARCA1 SMC1A SMIM14 SMURF2 SNAI2 SNCG SNF8 SNTB1 SNX16 SOCS2 SORD SORL1 SORT1 SOWAHA SP6 SPARC SPART SPATA20 SPDEF SPHK1 SPNS2 SPOCK1 SPRY1 SPRY2 SPRY4 SPTLC3 SPTSSB SQOR SRARP SRD5A1 SRPX SRPX2 SSBP2 ST14 ST3GAL1 ST3GAL2 ST6GAL1 ST6GALNAC2 ST6GALNAC5 ST8SIA6 STAC STARD10 STARD3 STARD4 STARD5 STAT1 STC1 STC2 STEAP4 STK17A STMN3 STOM STRA6 STS SULF2 SULT2B1 SUSD2 SUSD4 SYCP2 SYDE1 SYDE2 SYK SYNC SYT12 SYT7 SYT8 SYTL2 TACSTD2 TAGLN TBC1D2 TBC1D9 TBX3 TC2N TCAP TCEA3 TDRD1 TDRKH TENT5A TENT5C TESK1 TESMIN TFAP2B TFAP2C TFCP2L1 TFF1 TFF3 TFPI2 TGFA TGFB1 TGFB1I1 TGFB2 TGFB3 TGFBI TGFBR2 TGFBR3 TGM2 TH THAP12 THBS1 THBS3 THRA TIMP1 TIMP2 TIMP3 TINAGL1 TINCR TJP3 TLCD4 TLE4 TM4SF1 TM7SF2 TMC4 TMC5 TMC7 TMEM164 TMEM40 TMEM45A TMEM45B TMEM62 TMEM63A TMEM63C TMEM64 TMEM86A TMEM8B TMEM94 TMEM98 TMPRSS2 TMPRSS3 TMT1A TMT1B TMTC1 TNC TNFAIP2 TNFRSF10D TNFSF10 TNFSF15 TNS4 TOB1 TOM1L1 TOX3 TP53 TP53I3 TP53INP1 TPCN2 TPD52 TPD52L1 TPM2 TRAM2 TRIB1 TRIB2 TRIM2 TRIM29 TRIM37 TRIM6 TRIP13 TRPS1 TRPV6 TSEN54 TSKU TSPAN1 TSPAN12 TSPAN13 TSPAN15 TSPYL5 TTC19 TTC39A TTC39B TTYH2 TUBA1A TUBA4A TUBB6 TXNIP UBASH3B UCHL1 UCP2 UGDH UGT1A6 UGT2B17 UGT2B28 UGT8 ULBP1 UNC13B UNC13D UNC5B UPK3B UPP1 UQCRFS1 URI1 USP18 USP32 VEGFC VGLL1 VIM VSTM2L VTCN1 WFDC2 WIPF2 WLS WNK1 WNT5A WWOX WWP1 WWTR1 XBP1 XPO7 XRRA1 XYLT1 YIPF1 ZBTB38 ZC2HC1A ZDBF2 ZNF229 ZNF28 ZNF347 ZNF462 ZNF486 ZNF506 ZNF512 ZNF552 ZNF570 ZNF584 ZNF625 ZNF649 ZNF652 ZNF689 ZNF703 ZNF704 ZNF738 ZNF750 ZNF772 ZNF813 ZNF91 ZNF93 ZNHIT6 ZPBP2
Column: gb-2013-14-10-r110-S7.xlsx-Etoposide-Etoposide_LS-SVM_-_Exon_array_SNP6

Genes (899): ABCC3 ABCC5 ABCD3 ABLIM1 ACAA1 ACKR3 ACOT1 ACSL1 ACSL3 ACTL8 ACTR6 ADAM32 ADAM9 ADCY8 ADD3 ADI1 ADIRF ADM ADORA2B AGR2 AHNAK AHNAK2 AKR1B1 AKR1C1 AKR1C2 AKR1C3 ALCAM ALDH1A3 ALDH2 ALDH3B2 ALDH4A1 ALDOC ALG8 AMIGO2 ANK3 ANKRD10 ANKS1B ANP32E ANXA1 ANXA3 AOPEP APLP1 APOBEC3B APOD AQP3 ARHGAP29 ARHGDIB ARL4C ASAH1 ASH2L ASNS ASPH ASS1 ATAD2 ATP1B1 ATP2A3 ATP2B4 ATP2C2 AUTS2 AXL AZGP1 BACE2 BAG2 BAG3 BAMBI BASP1 BCAM BCAS1 BCAS2 BET1 BHLHE40 BIK BIN1 BLTP2 BMI1 BMP7 BNIP3 BNIP3L BPTF BRD3 BST2 BTBD3 BTG3 BTNL3 BUB3 C14orf132 C1orf115 C2CD2 C3 CA12 CA2 CALD1 CALML5 CAMK2N1 CAPG CARD10 CASC3 CAT CAV1 CAV2 CAVIN1 CBR1 CBS CBX1 CCN1 CCN2 CCND1 CCNE1 CCNG2 CD164 CD24 CD44 CD58 CDC42 CDC42EP3 CDC50B CDCP1 CDH1 CDH3 CDK12 CDK14 CDK19 CDKN1A CDKN2A CDKN2B CDS1 CEACAM5 CEACAM6 CEBPD CEP15 CFHR4 CHN1 CITED2 CKB CLDN3 CLDN4 CLIC3 CLNS1A CLTA CLU CNN3 COL1A1 COL4A2 COL5A2 COL6A1 COTL1 CPD CPT1A CRABP2 CRAT CREB3 CREB3L1 CRELD2 CRIM1 CRIP1 CRIP2 CRISPLD2 CRYAB CRYM CSMD1 CSRP2 CST3 CSTA CTNNAL1 CTSB CTSC CTSD CTSH CTSL CTSV CX3CL1 CXADR CXCL8 CYB561 CYB5A CYBA CYFIP2 CYP1B1 CYP51A1 DAAM1 DCPH1 DCTD DDAH1 DDHD2 DDIT4 DECR1 DEGS1 DENND1B DENND2D DEPTOR DERA DERL1 DHRS2 DHX40 DIP2C DKK1 DLG2 DMBT1 DMRTA1 DNM1 DPYSL2 DSG2 DSP DTX4 DUSP1 DUSP10 DUSP4 DUSP5 DUSP6 EDN1 EEF1A2 EFEMP1 EFHD1 EFHD2 EFNA1 EFNB2 EGFR EGR1 EIF2S3 EIF4EBP1 EIF5A ELAVL2 ELF3 ELMO3 ELP5 EMP1 EMP3 ENDOD1 ENO2 EPAS1 EPB41L1 EPHA2 EPHX1 ERBB2 ERBB3 ESR1 ETV5 EVL EXT1 F2RL1 F3 FABP5 FADD FADS1 FADS2 FAH FAM13A FAM174B FANCG FAR2 FARP1 FASN FBLN1 FBP1 FBXL20 FERMT2 FGFBP1 FGFR1 FGFR4 FHIT FHL2 FJX1 FKBP11 FKBP4 FMOD FN1 FNBP1L FOLR1 FOSL1 FOXA1 FSCN1 FST FSTL1 FSTL5 FTL FUT8 FXYD3 FXYD5 FZD6 G6PD GADD45A GAL GALNT10 GALNT15 GALNT6 GALNT7 GATA2 GATA3 GBE1 GBP3 GCHFR GCLC GCLM GDPD3 GGT1 GJA1 GLRX GLS GLUL GNE GNG12 GOLGA7 GOLGA8A GOLM1 GPNMB GPRC5A GPRC5C GPX1 GPX2 GPX3 GRB10 GRB7 GSDMB GSE1 GSN GSTM1 GSTM2 GSTM3 GSTP1 GSTT1 GUCY1A1 H1-2 H2AC6 H2BC12 H2BC12L H2BC21 H2BC5 H2BC9 H3-3B H3C10 HACD1 HDAC2 HERPUD1 HES1 HIPK1 HK2 HLA-A HLA-B HLA-C HLA-DRB5 HLA-F HLA-G HMGCR HMGCS1 HMOX1 HOMER3 HOXB2 HOXB7 HPCAL1 HSF2BP HSPA2 HSPB1 HSPB8 HTRA1 ID1 ID2 ID3 IER5 IFI16 IFI27 IFI35 IFI6 IFIT1 IFITM1 IFITM3 IFNGR1 IFRD1 IGF1R IGF2BP2 IGFBP2 IGFBP3 IGFBP4 IGFBP5 IGFBP6 IGFBP7 IGL IKZF3 IL17RB IL6ST IMPA1 IMPA2 INAVA INHBB INPP1 IPO5 IRF9 IRS1 IRS2 IRX5 ISG15 ISG20 ISOC1 ISYNA1 ITGA3 ITGB4 ITPRID2 JAG1 KANK1 KAT6B KAZN KDELR3 KDM2A KDM4B KDM5B KIAA0040 KIF14 KLF4 KLK5 KLK6 KLRC2 KMO KMT5B KRT14 KRT15 KRT17 KRT19 KRT23 KRT4 KRT5 KRT7 KRT8 KRT81 KYNU L1CAM LAMB2 LAMB3 LAMC2 LANCL1 LANCL2 LARGE1 LASP1 LCE3B LCE3C LCN2 LCP1 LDHB LGALS1 LGALS3 LGALS3BP LGALS8 LIMCH1 LIMK2 LINGO2 LMCD1 LMO4 LOC391322 LOXL1 LOXL2 LPCAT1 LRIG1 LSM1 LXN LY6E MAB21L4 MACROD2 MAFB MAGEA12 MAGEA3 MAGEA6 MAGED2 MALL MAN2A1 MAP1B MAP4K4 MAP7 MARCKS MB MBNL2 MBP MCFD2 MDK ME1 MED1 MED24 MEGF9 MELK MEST MET MFAP2 MGAM MGAT4C MGLL MGP MICAL2 MICB MID1 MIEN1 MKNK2 MLIP MLLT11 MPC1 MREG MRPS28 MSL1 MSMO1 MSN MSRB2 MT1E MT1F MT1G MT1H MT1HL1 MT1X MT2A MTAP MTSS1 MTUS1 MUC1 MX1 MXI1 MXRA5 MXRA7 MXRA8 MYB MYBL1 MYH10 MYL9 MYLIP MYO1B NAALADL2 NAMPT NBL1 NBN NBR1 NCOA7 NDC80 NDRG1 NEBL NEDD4 NETO2 NEUROD2 NFE2L1 NFIB NHERF1 NIBAN1 NLRP2 NME7 NMI NMU NNMT NOTCH3 NPR3 NQO1 NR2F2 NR3C1 NRAS NREP NRIP1 NUCB2 NUPR1 NXN OBSL1 ODC1 ODF4 OLFML3 OPN3 OPTN OSBPL9 OXCT1 P3H1 P3H2 P4HA1 PAAF1 PADI2 PAM PAPSS2 PARP12 PBK PBX1 PCGF2 PCK2 PCSK1N PCTP PDCD4 PDGFC PDLIM1 PDLIM2 PDZK1IP1 PEG10 PERP PFAS PFDN4 PFKFB3 PGAP3 PGCKA1 PHF11 PHGDH PHLDA1 PHLDA2 PHYH PI3 PIK3R1 PIP PIP4K2B PIR PITX1 PKP1 PLAAT3 PLAAT4 PLAC8 PLAU PLAUR PLBD1 PLCG2 PLEKHF2 PLIN2 PLK2 PLOD2 PLS3 PLSCR1 PLXND1 PMP22 PNMT PODXL POMZP3 PON2 POP4 POPDC3 POU6F2 PPFIA1 PPFIBP2 PPID PPL PPP1R1B PPP1R3C PPP1R3D PRAME PRELP PRKACB PRNP PRODH PRR15L PRSS23 PRSS8 PSAT1 PSCA PSIP1 PSMB3 PSMB8 PSMB9 PSMD3 PSMD6 PSPH PTEN PTGES PTPRK PTPRN2 PTPRU PUM3 PXDN PYCARD PYGL QPRT RAB11FIP1 RAB31 RAB6A RAD21 RAD51C RAI14 RANBP6 RARRES1 RBP1 RBPMS RCAN1 RDX RGS3 RHD RHOB RHOBTB3 RHOD RHOQ RIMS1 RIPK4 RNASET2 RND3 RNF114 RNF152 RPS11 RPS21 RUNX1 RWDD1 S100A14 S100A2 S100A4 S100A7 S100A8 S100A9 S100P SASH1 SAT1 SATB1 SC5D SCAPER SCGB1D2 SCGB2A2 SCNN1A SDC1 SDC2 SDF2 SEC14L1 SEC23A SEC61G SEC63 SELENBP1 SELENOP SEMA3C SERPINA3 SERPINB5 SERPINE2 SERPINH1 SFN SFRP1 SGCB SGCE SGK1 SH3BGRL SH3BP5 SH3GLB2 SH3YL1 SHANK2 SHB SHMT2 SHOC2 SIDT2 SIGMAR1 SIK1 SIRPB1 SLC11A2 SLC12A2 SLC16A1 SLC16A2 SLC16A3 SLC1A4 SLC20A1 SLC24A3 SLC25A18 SLC25A24 SLC25A37 SLC27A3 SLC29A1 SLC2A10 SLC35A3 SLC39A14 SLC39A6 SLC39A8 SLC43A3 SLC44A5 SLC67A1 SLC6A8 SLC7A11 SLC7A5 SLC7A8 SLC9A6 SLCO4A1 SLPI SMAD1 SMAD4 SMURF2 SNAP29 SNX3 SNX7 SOD2 SORBS2 SORD SORL1 SOWAHC SOX4 SOX9 SPARC SPATA20 SPDEF SPHK1 SPON2 SPRY4 SPTSSA SQLE SQSTM1 SRD5A1 SRSF6 ST14 ST3GAL5 ST6GAL1 ST6GALNAC2 STARD3 STAT1 STC2 STEAP1 STEAP3 STK17A STOM STOML2 SUSD4 SVIL SYBU SYDE1 SYNRG TACC3 TACSTD2 TAP1 TBC1D9 TCAP TCEAL9 TENT5A TESK1 TFAP2B TFF1 TFF3 TFPI2 TGFA TGFB1 TGFBI TGFBR2 THAP12 THBS1 THBS3 TIMP1 TIMP2 TLN1 TM4SF1 TM7SF2 TMEM135 TMEM45A TMEM97 TMSB15A TMT1A TNC TNFAIP2 TNFAIP3 TNFRSF21 TNFSF10 TNNT1 TNS3 TOB1 TOM1L1 TOP2A TP53 TP53I3 TPBG TPD52L1 TPM2 TPM4 TRIB2 TRIB3 TRIL TRIM14 TRIM16 TRIM29 TRIM37 TRIP13 TRPS1 TSC22D2 TSC22D3 TSKU TSPAN1 TSPAN13 TSPYL1 TSPYL5 TTC39A TUBA1A TUBA4A TUBB2A TUBB6 TUSC3 TWF1 TXNIP UAP1 UBAP2 UBE2L6 UBL3 UCP2 UGDH UGT2B17 UGT2B28 UNC13B UPF3B UPP1 UQCRFS1 VAV3 VEGFA VEGFC VIM VOPP1 VTCN1 WIPF2 WNK1 WSB1 WWOX WWTR1 XBP1 ZBTB18 ZHX2 ZNF217 ZNF28 ZNF331 ZNF395 ZNF462 ZNF544 ZPBP2 ZSCAN18
Column: gb-2013-14-10-r110-S7.xlsx-GSK461364A_PLKi-GSK461364A_PLKi_RF_-_SNP6_U133A

Paper: PMC3937590 (part 1 of 2)
